Paper: PMC10181932
Source: Rummagene, which extracts columns of genes from supplementary tables. Genes are given as human symbols even where the study used another organism, and not in the table's order.

Column: 41588_2023_1366_MOESM4_ESM.xlsx-Supplementary_Table_2-Supplementary_Table_2_Additional_information_for_all_SOX9-dependent_genes
Caption: (or its inverse, buffering) based on the RE response to decreasing SOX9 dosage from **1**  Supplementary Table 1: Additional information for all SOX9-dependent REs. Supplementary Table 2: Additional information for all SOX9-dependent genes. Supplementary Table 3: Gene Ontology terms enriched in sensitive (ED50 > 30) genes and not in other SOX9-dependent genes. Supplementary Table 4: All genome-wide significant lead SNPs from PRS endophenotype GWAS. Supplementary Table 5: Primer and probe sequences
Genes (1224): CLIP2, SLC2A6, PRKCD, FYN, KAZN, COL11A1, SERPINH1, ZNF521, FBLN2, SLC45A4, CDH3, TSEN34, SLC6A11, GPRC5B, IFITM1, GLMP, RET, RBM20, ARHGEF19, LMBRD1, L3MBTL3, SH3TC1, NKAIN4, NDUFA8, CHST6, AGAP3, ERGIC1, MYOZ3, SOX11, LGALS1, SLC19A1, SMAD5, HMX1, NECTIN3, TNFRSF11B, PTP4A3, EMP3, RNF157, TMEM38A, PLXNC1, PIR, MCAM, ACOT7, ADAMTS9, CD79B, RIMS3, B3GLCT, GPSM3, EMILIN2, KERA, NANOS1, ATP10D, EPB41L1, CHRNA3, PTPRJ, RNF144A, RBPMS2, BAMBI, SMG5, KIAA1755, STRA6, ERBB3, MSRB2, GNB5, BCL11A, NID1, TSHZ3, PHF19, ARHGEF7, POLG, ELOVL5, COL8A2, NUAK1, NDUFA7, CCDC80, STARD4, B4GALT6, RHOC, EDA, DNAL1, CRLF1, DTNA, CEP170, IGFBP4, C1QTNF1, GLI3, RUBCNL, ANK3, ERG, CYP27C1, PDCD4, PLXNA4, MYO18A, BMF, LRIG3, SORT1, BACC1, GUCY1A1, PRKCE, B4GALT5, MEIS3, SMAD6, TCF4, TMSB10, PCDH1, DAB1, COL4A1, OXLD1, PPARD, KIF21B, SCML4, PRR36, ACTR6, GSR, NCAM2, SAT2, IFNAR1, PLK2, SCCPDH, EMILIN1, CDIN1, ARRB2, SIRPA, SDHAF4, GSTA4, BEAN1, ITM2C, FPGT, HSPA4L, PLEKHA6, OSR1, HACD1, NKD2, HSD17B7, NAA35, C1QL1, TBX2, VCAN, FOXO1, ABCD1, EYS, MTMR7, KBTBD11, CHD2, MAPK9, TIMP3, AKR1C3, MSMO1, HS3ST3A1, ADAMTS20, BMP5, PDGFC, ZNF219, TXNDC16, INSIG1, CDC42EP3, PLEKHA4, C1orf226, COL6A1, FAT1, SLC7A8, NLGN4X, PTPRU, ARHGAP20, GDF11, SHOX2, FNDC5, ZBTB16, LPAR1, INA, TTC13, TAC1, SSBP3, EXT1, RHOBTB3, ZNF280B, ZFP36L1, HMGA2, ITM2A, NBEAL2, HK1, PPT1, PLGRKT, PKNOX1, PROSER1, AKAP12, NR2F6, CELSR2, MAOA, PPM1E, INSYN1, JPT2, PRPSAP1, PSEN2, ENPP2, SFMBT1, PELI1, VCAM1, CHST15, AS3MT, SREBF1, GOLGB1, SMARCD1, TMEM200B, PHACTR3, ACO1, ITGB5, GLIPR2, MREG, PI4KA, SORBS1, TCEAL8, RAB7B, FGD4, JADE2, SPON1, GOT2, TNFRSF19, CLOCK, EFNA5, ID2, CNTN4, AFAP1L2, TSPYL1, MANBA, MOB3B, CAPN6, C1QTNF7, HAPLN1, EYA1, BMP7, UNC5B, TSPAN15, KIAA1217, PTMS, PI15, RPS6KA6, SMIM32, GYG1, CHRDL1, MEOX1, COL6A2, ERCC1, SNAI1, COL1A1, HAS2, FREM1, NR1H3, KCNK1, FBLIM1, KIF21A, RGS5, PCDH18, SKIL, COCH, OLFM2, GAMT, MXRA7, FDPS, DECR1, SLC27A1, SPICE1, SNCAIP, ALPK1, ALDH4A1, FGFRL1, ZNF703, ZNF44, ITPK1, ORAI3, PCDHGA10, BAIAP2L1, CHML, TTYH1, LITAF, DDAH1, ANGPTL1, RRAS, ENG, HDC, NPR1, ACAP2, SPSB1, SRR, TWIST1, TRIB1, SFXN1, SLC11A2, PKNOX2, CELSR1, SAPCD2, LRRN1, SH2D3C, ZBTB46, ALDH1B1, TOX, LSAMP, PDGFRB, ATP2B2, SFXN5, TP53I11, PM20D2, LAPTM4A, SSR4, SFRP2, RAB29, GALNT18, RBM8A, LUM, VAT1, TSPAN6, CCDC28B, FRMD3, RPS6KA1, MMP17, PTPA, GJA1, SDC3, ENC1, EPS8, LRRTM1, ASRGL1, KIF20B, FADS2, SULF2, SRGAP3, TYSND1, GPAM, EML3, ID3, GOLIM4, PCK2, SLC25A11, SHISA5, GRB10, DRAM1, PNMA8A, MIA, PWWP2B, TENM3, ATP1A3, HDAC7, KAZALD1, ZDHHC8, SPHK1, NEMP2, SHANK2, SLC25A24, NBPF1, ACSL3, TYRO3, RELL2, ATP2A1, TSN, CHST2, ITGA6, SLC25A38, ACY1, PAK1, MGAT1, RUNDC3A, ASPNAT, PDZRN3, SEMA5A, ARSJ, BCAT1, SLC35B2, PNPLA3, RHOB, SRSF8, VASH1, ARHGEF40, DTX4, DNAJC1, NEDD4L, FDX1, CEACAM21, RFLNA, MYO5C, TUBB2A, TSPAN13, NUP210, PIN4, L1CAM, FLNB, SEC22B, GYPC, PCDH7, CDX1, GAS2, TMC6, NTN1, PPP1R26, DSC2, FGF13, GPR137C, PDHA1, SH2D5, PRKG2, C1orf53, CA14, LGALS3, ASMTL, SEC14L2, GPC3, STOX1, ADGRL2, IGDCC3, IGFBP5, CORO2B, MYLK, LRRN4, PIEZO2, FLI1, TRIOBP, TPBG, GMFB, FBN3, MARK1, PROM1, SNRPN, GLI1, SERPINB9, SHROOM4, METRN, SLC44A2, PLP1, ATP2B1, EPHB3, RPL39L, ARHGAP17, ITGA4, FDFT1, ANKRD6, IGSF3, TPM4, SPRY1, EYA4, FGFR3, MYCN, TCIRG1, RYBP, NLGN3, LRPAP1, GAS1, PDZD4, COL6A3, MLLT11, FAHD2A, NHERF1, TUBB2B, F11R, CATSPERG, HLA-E, RGL1, SLCO4A1, SPAG6, TPP1, CNIH1, VPS13A, PRKCI, ZNF397, CYP1A1, PDGFRA, ANKRD29, FHOD3, COBLL1, KIF17, ASAP3, SYNGR2, CXADR, FAP, NRXN1, DACT1, AMD1, PRR5L, DSG2, VWA1, PLEKHB1, MEGF10, DUSP9, GPT2, MAFF, NCKIPSD, FGFBP2, CCL2, RIMBP2, CEMIP2, TRIM25, FOXC1, RTN4R, CSRP2, GRID1, VSNL1, PRKAA2, THSD4, MGAT4B, PLSCR1, PGCKA1, LIN28A, RAPGEF4, PKIA, TBC1D4, PLEKHA3, IRF2BPL, JADE1, TRIM5, GNG11, BAHCC1, DLG1, CREB3L1, TWIST2, NFKB1, SEMA3F, SSBP4, ST6GALNAC3, EMILIN3, RALGAPA2, SH3GL3, TRAF4, SRRM4, TSPAN18, NPDC1, FGFBP3, FZD7, LDB2, RND3, BCAT2, GPHN, STX3, ETS1, EEF1G, PYGL, OAF, ZNF853, SSBP2, CACNA1C, CDH2, CRABP2, MMD, CCBE1, CLIC1, PIP4K2A, GLS, SYNPO, ENO2, SASH1, PLEKHH1, DUSP7, DOK4, WSCD1, PID1, ALDOC, SMOX, MSI1, S100A11, UFL1, SPRY2, BNC2, UGT8, THY1, ACKR3, RGMA, NUDT22, GPC5, HMGCS1, TBX15, LRIG1, SBF2, BLVRB, PALM, KLHL23, CAMSAP3, ATP10A, SH3BGRL2, TPM1, DBI, ARL4D, KCTD17, REV3L, LIMD2, PTGS2, TIMM22, PXDN, TPCN1, EXOC3L2, TM7SF2, NAA10, MAPRE2, PRKCH, PMAIP1, NID2, PAX3, NQO1, FOXP1, C11orf96, RALGDS, TENT5B, BHLHE40, DNPH1, ATG10, GOLM1, CASKIN1, INF2, FHL2, MOXD1, PLXDC2, RTKN, PNMA1, FOXP4, DEF6, CRABP1, ATP6V0E2, SDK2, ARHGAP26, CNOT8, APOBEC3B, IL17RD, SYT11, KHK, WDR48, RAB15, PLEKHA7, GREB1L, LRRC75B, SHC1, ROR2, DHRS4, PDLIM7, CRISPLD2, ITGA8, ZFHX3, WDR5, MED12, TMEM204, NSG1, TTLL4, SCUBE1, ATP23, ROR1, HDAC5, PLS1, CDK17, CACNA2D2, POLD4, GLT8D2, EPB41, MRAS, JUND, SMAD3, HIP1R, CEBPD, MVD, AASS, ZNF608, COL2A1, TMOD3, QDPR, PATZ1, PPA2, DCN, SLC8A2, RGS4, GALNT16, TBC1D31, PTPN12, CCDC85C, SCAMP5, FRMD4A, GRIA4, DDIT4L, SERGEF, STON2, CORO7, URB2, PLOD3, CELF2, ABL1, BRSK2, TMPRSS5, ZC3H6, DRAP1, S1PR3, KIRREL2, LRRC20, WWTR1, BOC, NECAB3, CDK1, DRAM2, LYPD6, GYG2, RGMB, NHSL2, LYPLAL1, ANO4, SLC25A4, SLC29A1, ZIC5, GCA, MSX2, CADPS2, IFFO2, MSX1, STXBP6, KCP, SOX8, EGFLAM, SNAI2, SUSD6, COL9A1, FOXO4, FBLN5, PTPN21, GPR160, ID1, SAMD14, NUDT11, ADCY6, PRLR, LETMD1, ODC1, HMCN1, PDE5A, FERMT2, ZNF827, GNAS, SMAGP, ATOH8, COL13A1, CD55, ZNF487, EFNB2, SOX9, PRNP, GPRC5C, SRRT, TUBB6, INTS6L, GCNT1, SETDB1, NCALD, CC2D1A, PNMA2, TEN1, PHLDA1, RGPD5, EOGT, RTN2, CREG1, AP4M1, CYTL1, GLTP, ADAMTS12, PCSK9, FZD3, DCHS1, RAB3D, KALRN, BMP4, PCBD1, OSBP2, GPHRA, CCDC177, EIF4A3, SOX5, RNF150, OGFRL1, BST2, PLTP, MPP1, ST3GAL4, DRC10, MAB21L1, ATP8A1, LRRC4, ARG2, RARB, SYT14, PPP1R18, LIX1L, NCAM1, ASIC1, FAM177A1, GADD45A, SENP7, C8orf88, VPS18, FAM89A, SLC35F2, TLE3, EVA1B, PARM1, ENOX2, MAP2K3, RCN1, SLC46A1, B3GAT1, FTL, PRELP, FKBP1A, PDPN, HEY1, IDI1, LHX6, KIF26B, IGFBP2, CITED2, APBA2, LAMB2, CCND2, UNC13B, SAT1, ATP2A3, INCENP, PRMT2IP, BDNF, NLRP2, CUEDC1, SELENOP, HPSE2, PEG3, HK2, COL26A1, UBE2D1, CPNE2, STXBP1, XPNPEP2, C1QTNF4, RAB43, ATP9A, OSBPL1A, PCBP4, RTN3, AKR1C1, SORL1, COL6A6, AHNAK, DOCK10, FAM222A, CXXC5, PTPRF, ABLIM1, TRAF3IP2, GIPR, SLC1A4, WWC1, MYL12A, HMMR, VEZF1, OPRD1, TPM2, BMI1, CNTNAP3B, RAB6B, SLC2A13, IRS1, TFRC, EPHA4, PLPPR2, SPRED1, TCF7L1, ARHGAP24, SLC22A23, LHFPL2, COL14A1, HABP4, TEP1, S100A13, TOM1L1, TNRC18, COL16A1, SRGAP2, SMAD4, COL18A1, LAMA3, EGFL7, TFAP2A, TIPARP, FGF18, CLGN, AK4, FOXP2, ZNF620, PFDN2, FGF10, RAB11FIP4, ARHGEF10, SEMA3B, TANC1, AFF2, GAB2, MRO, TSHZ1, DDR2, KLF10, DHRS3, TUSC3, PLEKHG3, DYNLL2, PLEKHH3, TMEM170B, SSTR3, ZNF141, SH3KBP1, SMOC1, EPHB2, MTA3, TLNRD1, RITA1, TMEM59L, KLF7, SPSB4, NBEA, MOCS1, FADS3, HGF, GFPT2, CRELD1, SCRIB, SCN4B, OSBPL10, MSRB3, NXF1, ZNF664, NEUROG1, GPSM1, MFAP4, AGRN, VEGFD, RASL10B, AVPR1A, SLAIN1, FAM13A, NAB2, KCNIP1, RPS6KA2, TSC22D3, CYFIP2, BCL7C, ITPR3, COL12A1, PTGIS, KIF5C, GTF2E2, ADH5, TMTC2, CADM4, CDC42EP5, FAM13B, JAG1, QRICH2, ASF1A, NRXN2, DPYSL3, PKDCC, EPS15, GFRA3, ANGPT1, GSN, VWA5A, RASA3, SLC39A6, NFYA, SMAD7, SPRY4, TMSB4X, ZIC2, COL1A2, UBXN2B, MAP3K1, RALGPS1, NOS1, ZNF585B, PLPP3, ACSS2, GPM6B, MDK, KLF11, PDLIM1, RAPGEF3, SRPX, SCARA5, ABAT, COL4A2, MYORG, POU6F2, BDH2, SLC8A3, GPC1, SLC4A3, SIKE1, BGN, USP49, ESPL1, SACS, FGD5, RNFT2, CACNA1G, MAN2A2, NDRG4, GAS6, PGM1, RNASET2, RHOU, SYNJ2, ADAMTS7, MKI67, TMEM41B, DIS3L, TEAD3, WDR86, CADM1, SERINC2, PARP4, ANTXR1, RHOJ, WFIKKN1, TM6SF2, RERG, UNC119B, FRAS1, NGF, MERTK, LMX1B, KCNK2, RBM38, MN1, FGFR4, NINJ1, SERPINE2, ORAI1, KCNJ12, LOXL1, TXNRD3, HEPH, TRNP1, SCD5, RTL6, ADAMTS19, RBMS1, ACBD7, UBE2T, CRB2, TIMCC, YPEL2, TES, CDKN1C, RAB11FIP5, TMEM132C, DUSP4, SEMA4D, COL25A1, DISP1, CRHBP, KIAA1671, ERBB2, C1R, KANK1, PLPPR3, MYOF, PDK1, EDNRA, ADAMTS4, PDE8A, MPPED2, SATB1, CD74, CTBS, NR3C1, FAM110D, CEP68, TUBB3, WARS2, IL11RA, SEMA6D, BCL2L13, MANSC1, FILIP1L, CCDC88C, ALX3, PDGFD, PRIMPOL, SEMA6B, PRRX2, ZNF333, CPXM1, CABLES1, PDGFRL, MYO6, NIPA1, JUN, ALX1, LIMA1, RNPEPL1, LHFPL6, C2CD2, CD248, UBE2E3, RAB11FIP1, BATF2, GNS, TMEM131L, GFRA1, TLX2, PTGR3, BICD1, TRIB2, NR6A1, ARL2BP, CHERP, EMB, HSBP1L1, NDUFB5, GNAZ, TSPAN7, TGFBI, CNKSR2, PRRT2, KCNK5, FOXO3, CDK14, ERF, SMAD9, HYCC1, ZNF525, STAT6, RBMS3, TNFRSF1A, SAMD4A, NPAS2, RBBP8, CARD10, TPD52L1, SCD, RAPGEF1, SAMD11, GPLD1, GNAI2, BACE2, BCAM, LPCAT3, PABPC4, VLDLR, PCNT, RGS3, IBA57, GAL3ST3, AMIGO1, FBXO41, LMO3, MMP14, SFRP1, AIF1L, FHIP1A, CLUH, HDAC2, ZDHHC12, DACT3, ARSI, ATP1A1, CDK2AP1, TNK2, ARNT2, PKN1, GREB1, HES1, SPATA18, AGPAT2, BCAR3, RASL12, HTRA3, SERTAD4, MYBL2, SLC35F1, LIMCH1, IER3, VGLL4, FOXD2, ADCK2, N4BP3, SERPINF1, MLLT3, ESPN, SLFN13, ZC3HAV1, SHROOM1, CDHR1, SHTN1, PTH1R, PABPC1, TENT5A, DENND1B, KDM6B, ARID3A, TLE1, CLN3, ZNF146, PAM16, FKBP9, SOX6, TGFB1, PCYT1B, CORO2A, PRKCA, VAMP4, ADGRA2, PTGES, CPE, OLFML3, LIX1, MAP1LC3C, MAPKAPK3, ZC3H12C, DPYSL5, PALS1, VGLL3, LHX9, GSTO1, CDK15, FZD5, GLCE, EDN3, EIF4E3

Column: 41588_2023_1366_MOESM4_ESM.xlsx-Supplementary_Table_4-Unnamed_7
Genes (18): ACTL7A, SOX9, ZEB2, WNT16, MTX2, ALX1, DHX35, FOXP1, FTO, PAX3, RUVBL1, HMCN1, DENND1B, SFRP2, PKDCC, SLC35B2, EPHB3, PTHLH
